Paper: PMC13518968
Gene lists read by software from the paper's tables and supplementary files (Rummagene). Names were converted to human gene symbols, whatever the organism studied; row order is not kept.

Column: 41467_2026_76650_MOESM4_ESM.xlsx-Fig_1f-Unnamed_1
Genes (5): RTEL1 TERT GAPDH F2R HPRT1
